Source: Rummagene, which extracts columns of genes from supplementary tables. Genes are given as human symbols even where the study used another organism, and not in the table's order.

Genes (40): CCDC183, HSD17B4, PDZK1IP1, MACC1, ZFYVE27, CAST, TFAP4, SMYD5, ATCAY, PAXX, CLCN3, PABPN1, CMPK1, PUS1, LIME1, LRP10, ASAH1, WASF2, PPM1J, CCDC78, RNF141, CHP1, NPIPA1, PGM2, VPS4B, PRR14, FOSL2, IL23R, TBC1D9, SMIM14, LCAT, FBXL17, CDK11A, FFAR4, BLNK, DDX11, SMG9, POLR2H, PSMG4, TRMT1
Column: 12935_2024_3301_MOESM2_ESM.docx-6-VGF-correlated_genes

Paper: PMC10964619
